Paper: PMC1995620
Gene lists read by software from the paper's tables and supplementary files (Rummagene). Names were converted to human gene symbols, whatever the organism studied; row order is not kept.

Column: 1471-2350-8-S1-S9.nxml--Unnamed_6
Caption: >2 were identified, four to usual bedtime and one to usual sleep duration (Table **2c**)  Top genetic association and linkage resultsGene RegionPDE4DEYA1ADARB2PARVANPSR1C14orf58MYRIPOR10K1, OR10K2TSHZ2FHITVTA1OPCMLING3PTNHABP2EPB41NCOA7CDADC1
Genes (17): ADARB2, CDADC1, EPB41, EYA1, FHIT, FLVCR2, HABP2, ING3, MYRIP, NCOA7, NPSR1, OPCML, PARVA, PDE4D, PTN, TSHZ2, VTA1
